Paper: PMC9181752
Gene lists read by software from the paper's tables and supplementary files (Rummagene). Names were converted to human gene symbols, whatever the organism studied; row order is not kept.

Column: ijms-23-06213.nxml--Gene_Symbol
Caption: plasma protein abundance and serum aspartate transaminase (AST) and alanine aminotransferase (ALT) concentration, see **Table 4**  Correlation with 95% confidence interval between plasma abundance of upregulated intracellular hepatic proteins associated with the EoT group and serum transaminasesBHMTADH1AMAT1AHPDFABP1
Genes (51): C4B FABP1 H4C1 FTCD GSTA1 GSTM1 ITIH1 DCXR ALDH1L1 PPIA C8B ADH1A GOT1 PRDX1 HSPA8 ITIH2 BHMT S100A8 ALDH1A1 ENO1 ADH1B MAT1A S100A9 FCN3 C8A SERPINF2 YWHAE IDH1 PGM1 ASS1 ACTC1 HPX ALDOB H2BC18 UGP2 KNG1 TPI1 DDT SOD1 ACTBL2 SERPINA5 HPD C8G ACTB FAH FBP1 GAPDH CFH F5 LDHA B2M

Column: ijms-23-06213.nxml--Unnamed_0
Genes (5): ADH1A BHMT FABP1 HPD MAT1A
